Gene lists read by software from the paper's tables and supplementary files (Rummagene). Names were converted to human gene symbols, whatever the organism studied; row order is not kept.

Genes (15): C1S C2 C3 C3AR1 C8A C9 CD46 CFB CFH CFHR4 CFHR5 CFI CR2 MASP1 PLG
Column: modpathol2017154a.nxml--Gene
Caption: be benign by all prediction methods (13 variants) or had mixed results (21 variants) (**Table 2**)  Variants of uncertain significance in complement and coagulation genes predicted to not be deleterious by some or all prediction methodsC1SC2C3C3AR1C8AC9CD46CFBCFHCFHR4CFHR5CFICR2MASP1PLG

Paper: PMC5843820
